Paper: PMC9600773
Gene lists read by software from the paper's tables and supplementary files (Rummagene). Names were converted to human gene symbols, whatever the organism studied; row order is not kept.

Column: mbio.02004-22-s0004.doc-0-Name
Genes (10): GRK2 HRH1 HRH2 HRH3 HRH4 MAP1LC3B NOX1 NOX3 NOX4 NOX5

Column: mbio.02004-22-s0008.doc-0-Gene_name
Genes (5): GRK2 HRH1 HRH2 HRH3 HRH4
